Paper: PMC8142710
Gene lists read by software from the paper's tables and supplementary files (Rummagene). Names were converted to human gene symbols, whatever the organism studied; row order is not kept.

Column: tvst-10-6-27.nxml--FPKM_Average
Caption: on stem cell differentiation, recombinant cytokine ligands were purchased and used for iPSC differentiation (**Table 3**)  Xeno- and Feeder-Free Differentiation by Recombinant CytokinesTGFBR1PTPRNEPORTGFBR2TGFBR3PTGERPTGFRMEGF9EDIL3
Genes (6): EDIL3 TGFBR2 TGFBR3 PTGER4 MEGF9 PTGFR

Column: tvst-10-6-27.nxml--High_Receptors
Genes (8): PTGFR TGFBR2 PTPRN EDIL3 TGFBR3 EPOR MEGF9 TGFBR1
